Paper: PMC7606772
Gene lists read by software from the paper's tables and supplementary files (Rummagene). Names were converted to human gene symbols, whatever the organism studied; row order is not kept.

Column: v1.xml-Table_2-Name
Genes (5): ABCB4, SLCO1A2, SLC10A1, ABCB11, SLC10A2
